Paper: PMC6781969
Gene lists read by software from the paper's tables and supplementary files (Rummagene). Names were converted to human gene symbols, whatever the organism studied; row order is not kept.

Column: aging-11-102315-s007.xlsx-host_genes_in_cumulus_cell-Unnamed_21
Caption: specifically, 45.36% of host genes (1,510/3,329) in cumulus cells and 19.12% (91/476) in oocytes (**Supplementary Table 4**)
Genes (1186): ANKHD1 LNX2 RNF38 PLXNC1 KRIT1 SLC35A3 TNPO3 FREM2 TMEM184B KATNBL1 AAGAB PCDH15 NDUFV2 HDAC3 SMG5 MVP CUL2 DNAJC10 MAN2A1 TCTN1 PRKAR1A RHOT1 GLG1 ACACA HSDL2 MAPK6 SEC63 ICA1L KIF11 SPICE1 BRD2 MPDZ THBS1 DIP2B ZC3H14 STAG2 NMT2 GAN FKBP6 POLR3A WDR41 CCDC6 STX17 ZNF410 TTBK2 PGM2L1 OSBPL10 DENND6A LCORL OAT CDC14A HUWE1 AASS MAP3K21 RUNDC3B ZNF609 ZRANB1 VIM SVOPL ZMYND11 NIPBL PPM1F MYH10 TASOR2 RECQL4 MACROH2A1 NUP133 ABRAXAS2 NADK2 EDRF1 TUT7 CCBE1 DNAH10 AZIN1 IL13RA1 FBXL20 UTP20 ATG4C ARHGAP21 KANSL1L STT3B MINDY3 LGR4 NOXRED1 SLC15A4 EIF4E3 DLG1 FAM169A UBA3 SUCLA2 MDM4 CTNNA1 INO80D AARS1 ARID4B PHEX TBC1D8 WDR19 AKT3 ATXN2 RBL1 MACF1 HACE1 FCHSD2 BAZ2A NEK9 GRB14 PIGN SIRT1 CANX SLC38A10 RBMS2 MICAL3 KIF23 MYO1E INO80 SLC38A1 MAPK8 PLD1 ARFGAP3 PTBP1 RAI14 RUSC2 ME1 STAT5A TENM2 GCLC RPRD1A COX18 ARFIP1 TERF1 TUBD1 TXLNG TENT2 ZNF713 CPSF1 ESR1 SLC25A36 FCHO2 TBC1D32 NCOA3 KLHL3 SLC39A14 HERC3 ZBTB44 BRD4 QRICH1 ME2 TTC3 SH3RF1 FANCD2 ANKS1A SFSWAP INPP5F BMP1 SCARB2 DTL DENND5A DARS1 ERC1 TANC2 PRDX1 TMTC4 SMC4 STK3 POLR1A PIGU RPS6KB1 COQ6 FAM53B NSUN7 AZI2 USP4 LDHC AP2A2 NPRL3 SRPK2 PTPN9 USP12 AEBP2 TNPO1 TOP2B GALNT11 TTI2 PRKD3 KCMF1 PNLDC1 USP36 BMPR2 SEC23B MEGF9 DHPS PKD2 PUM2 C2CD3 P4HA1 PLA2G4A ZNF207 ATP10D EIF3A ACSL1 CTC1 ECD USP40 ATIC FBXO11 HNRNPUL1 ELL2 PDCD4 ATP6AP2 WAC GGCX AIFM2 NF1 DENND4A DDX6 IDH1 RBM33 CCT8 RIC1 GPC4 ITGB4 USP33 LRPPRC RPF2 ZDHHC20 CROT TCTN2 ECPAS GBF1 RARRES1 ANK2 NUP214 SCAF4 ARMC1 DCAF10 RNF14 SMYD2 GDI2 FBXO42 ARMC2 PANK2 ADGRB3 TFRC ZNF292 CSNK1A1L PRPF39 NPEPPS ATAD2 EZH2 CREB3L2 SPAG17 CCNH CEP192 LRPAP1 SAMD8 MARCHF7 URI1 NSD1 RAB23 STT3A CERT1 MED15 EIF4A3 PSMB7 SMAD5 RIPOR2 CC2D2A XPO7 TMEM87A FANCA PIK3R4 DDX3X VRK2 EYA3 B4GALT6 FBXO21 TRAPPC11 CHD1L BCAS3 MYO5B CTNND1 PAPOLA PHF14 MAGED4B TTC17 RAPGEF5 ZMYM4 SCAI LRIG1 MICU1 SIPA1L2 PECR TNKS FAF2 SCML2 PPAT TCTN3 CDK7 ME3 PRDM4 EIF3I WASF1 AHI1 UBR1 RBPMS UBE2H CNOT1 PARP1 WDR26 CARMIL1 SEPTIN11 ATG16L1 POT1 HAUS2 FGF12 E2F6 CORIN VCAN CRLF3 ETFA NAP1L4 IPO7 PHF8 COLQ FAM20B KIF15 ATP11C DNAAF9 CADPS2 KTN1 EPS15 STRIP1 AFDN PMS2 PPP1R3E SPTLC2 DRG1 INTS10 ARHGEF26 CCT3 FBXL5 ANKRD28 AHCTF1 EZH1 DPY19L4 RIOK1 SMARCA5 NCBP3 CMAS ARID4A USP25 SNX31 SIK3 SEC24A PAPOLG PAN3 SAV1 YIPF1 SYDE1 CEP63 SEPTIN7 HMGCR ATP6V0A4 ACSS3 COL11A1 ATR MAGI3 WDR82 FAM114A2 ATRX NDUFS1 GK5 PRPSAP1 ANKRD44 WDR33 EIF3L KCTD9 FHOD3 GRAMD1C KIZ SLC4A7 G3BP1 SLC16A9 MYO1D CDC42BPA LRP6 KIF13B USP37 WWP1 TOM1L1 ACBD5 BCL2L13 POLR1B SMARCA1 PPP6R3 URB2 TRPM7 SNX13 SLC25A3 PRKG1 BAZ1A XRN1 NARS2 CUX1 SLC6A4 SPATA6 THOC3 SMS SLC30A7 PTGIS CCNJL FANCI RANBP17 PDK1 METTL9 GNAI1 KANSL1 BAZ1B DOP1A SNRNP40 ST7L WEE1 RPL26 PRMT9 UGDH GPLD1 MAP3K3 GUCY1A1 SNX5 HTT CEP164 KDM5B ASAH1 MPHOSPH9 UBE2G1 ANTXR2 CDC42 MED27 PRDX3 NCOA2 HHAT REPS1 PRKCE ARHGEF39 MEMO1 INTU ACVR1 FAM13C MTM1 CHD2 DCUN1D1 PAPSS2 DPYS ANKRD17 KDM1A SYNE2 GALK2 PSMC6 TTLL7 ITCH MBD2 REV1 PPP2R5A BRINP3 BDP1 YEATS2 ANKDD1B MYCBP2 VPS26A CABLES1 PPARA NCOR1 GSDME HMMR USP24 CPEB3 FAM120A USP30 MORF4L1 EFTUD2 ZMYND8 ARFGEF2 GSK3B DST ERP44 HSF2BP TMOD3 TEAD1 XRCC5 GTF2H1 EFCAB5 TOGARAM1 DENND4C TAF4B FYTTD1 TP53BP2 NEK1 AGGF1 TARBP1 MSH3 CDC27 LMLN ABCC1 UTP6 MFSD8 FADS1 STARD7 INVS FAF1 OGA PTBP3 BMPR1B RASAL2 DDX42 SUCLG1 CEP70 OTUD4 TTC4 RAB3GAP2 RPRD2 SIPA1L1 COPA SWT1 ITGA2 HBS1L SS18 ACTG1 SLC45A4 COG6 TET3 PALM2AKAP2 CYP51A1 TM9SF3 PPHLN1 PCMTD1 RIF1 WNK1 CFLAR NOD1 PSEN1 FBN1 MGAT4A OSGIN2 TBC1D14 PPP2R1B PPEF1 SPPL2A TENM1 TNPO2 ERMP1 ADAMTS6 DGKH ABCB4 PLA2G7 DHX15 PTAR1 UNC13C MTBP SNX9 IDH2 FDFT1 SHOC2 RGS22 ANKRD13C SLC33A1 ELP1 KDM6A NUP155 DLGAP5 PRUNE1 ARID3A EXT2 PPP5C CNTN5 SLC23A1 EP300 SRBD1 LRCH1 ZDHHC7 IGF1R CNOT9 IPO8 XPO6 SENP1 FAT1 WDHD1 COG7 CHERP DPY19L1 HPS5 PSPH PPP6R1 MAP3K12 SLC35F2 RAPGEF2 SMARCAD1 SENP7 SEH1L GDAP2 SLC4A4 RNF121 LMBRD1 XPO4 GPKOW BZW1 APPBP2 FOXK2 DHX36 ATP13A3 PPP4R3B NCOA4 MELK CCT4 TBCD PPP2R2B UBAC2 AGK ADAM17 THUMPD2 MAGT1 MASTL DDHD2 RPRD1B DARS2 DOCK9 CDC42BPB RMND1 PIK3C2A DAB1 TEX10 RUFY3 GLS MARCHF6 MBTD1 SRP68 RAB14 SOAT1 ERI3 HK1 DENND2A RCBTB2 ZNF827 AGO4 NOL10 ERCC6L2 VASH2 CDS2 CACNA1E DPYSL2 PRKAB1 ARHGAP6 ARCN1 IGDCC4 EML4 SIMC1 SLC9A6 PAAF1 ANO5 LONRF1 RGL1 DNAJC3 EIF3E STRBP VMP1 REPS2 NFATC2 OXCT1 WDFY3 ACOX1 TRIP4 GPATCH2L MYO6 DHRS3 MTO1 ABL1 ASB1 PAPPA2 EDC3 INTS9 PHLPP1 EP400 CHM OBI1 PLCB4 TMEM39A PCYT1B SAE1 MFSD11 SENP2 DOP1B RAB3GAP1 ATP5F1A SMG7 OSBPL9 MTFR1 MCF2 ARHGEF12 PARG SDAD1 IL4R PI4KA CAPN7 BIRC6 ADGRL2 SAR1B CASK UBE3B MLLT10 DICER1 BARD1 CREM EIF2S1 SLC41A2 DMD FBXO38 TBC1D8B PLEKHA2 ARIH2 SUMF1 ARID2 SLC8B1 RNF144B NCKAP1 TTC39C WLS TBC1D15 ARMH3 ARFGEF1 PDCD6IP TRPM3 CTTNBP2 CDKAL1 PAIP1 WDR35 EIF4A2 SOS2 ZNHIT6 ZFAND6 RABEPK ZFP2 MBTPS2 FLVCR1 BBS2 RLF HMBOX1 STAG3 DSTYK USP9X TOP2A APP TUT4 LAPTM4B EXTL3 FBXW8 MAP3K2 TBC1D22A HCFC2 NR2C1 ALPK2 LSG1 MTMR1 INTS6L UIMC1 UBA6 CYFIP2 POMT2 PRDM5 TDRD9 RAD23B VIRMA DDX50 INSIG1 ZNF451 SLC25A26 TTL PSME4 CCT7 THSD7A TRPC4AP RASA1 CAPRIN1 SLC25A40 SPPL3 BLTP1 RMND5A COPG2 PAK2 SH3GLB1 SLC25A24 RAD51 NFYC PXK KIF4A CCSER2 BAZ2B SORCS1 DNMT1 CYRIB PARD3 PITPNB RC3H1 PAFAH1B1 DNMBP ATG13 CAB39L SCARB1 FAM185A PCNX1 ADD1 C6orf89 ARAP2 PMS1 GMPPB POLR2B TRRAP PREPL SLCO3A1 ELAPOR2 MTMR3 PARP11 CTPS1 WDR12 ARHGAP28 PHC3 TATDN3 MAP3K15 SNX27 DDI2 MKLN1 MCMBP NUMA1 ANKRA2 PAM ZFYVE27 MSMO1 AFG2A ATP5F1B EIF2B3 DCAF1 SLC17A5 LRP2BP MED14 DCAF17 SNTB2 MOB1B TMEM245 CHL1 PNPLA4 ARHGAP32 LRCH3 AP1G1 SMAP1 APBB2 TMEM65 ARHGAP12 ORC3 KIAA1191 RBM5 SEC24B TRAM1 KLHL12 OSBPL1A TRIM37 PEX1 FAM171A1 SDCBP SMAD4 HTRA1 CHD7 ESCO2 CHD3 TBC1D7 AOX1 FERMT2 GOLGA4 EXOC2 LARP4B MGAM2 VPS53 SFI1 NUP188 ITGB8 ALDH9A1 UBE2J1 DPP8 MYO5A RPL3 AP1M1 GNB5 DNAJC13 XPO1 CPEB1 FGD6 SERGEF TNKS2 CPEB4 CHD8 ALKBH8 AQR CRIM1 TAF1B MYO10 ORC5 SH3GL3 HSPA4L SMARCB1 PHKB RFC3 RICTOR NPHP1 SERPINE2 NELL2 MDFIC MPP7 ATP1A1 CREG1 CLPX DECR1 DCUN1D4 SLC25A13 PTDSS1 PSPC1 AFF4 YME1L1 SLC26A5 B3GLCT MTIF2 SLC38A9 MORC3 NAA35 FBLIM1 RBM39 NAA15 IL27RA INTS2 PAPPA RB1 L3MBTL3 TNS3 LDLRAD3 RRAGD GART MEGF8 GRIP1 GRB10 CENPI SEC31A CDS1 TASOR RYR2 HTR4 NUS1 SMC3 BMPR1A MIER2 CTSL ZNF280D ACTR3 LARP4 TLK1 FUT8 AVL9 CUL5 ANKRD12 HACL2 RNF141 HEATR5A RNF138 TRPC1 AAK1 EXOC1 HERC1 CDK14 SRGAP1 NCAPG GTF2I RNF32 ALG6 GABRA4 SEMA5A NUP153 PPP2CA GPALPP1 RNF13 CPNE3 XPR1 CDK5RAP1 PIK3C2B FMNL2 ZNF84 HIRA CASD1 CUL1 MON2 RIMOC1 PAK1 KPNA7 PRPF40A NR3C2 NPC1 BAG1 ATP6V1C1 SLC35F5 ABL2 ESYT2 COMMD10 TIAM1 ZW10 SNX14 ACSL3 CACNA2D1 DOCK5 ALDH7A1 XRN2 PTPRK CBFA2T2 LRRC40 MIB1 GGH PDS5A TBC1D5 HEATR1 USP46 IQCB1 RASA2 DMXL1 ZDHHC2 MPZL1 MRPL2 RBM6 GREB1L TCP1 NOL11 B4GALT1 GYS1 PSMA3 RYK WDR48 DPYD DOCK3 ACAT1 RBBP4 MAP3K7 CREBBP GPHN PARPBP G2E3 DCP2 ZFYVE9 SOCS7 DERA ACER2 PLEKHA1 QSER1 GAPVD1 AP1AR JMJD1C ZKSCAN1 STAT3 ATP9A VPS13A QTGAL HIF1A PARP4 PWP1 HEATR5B WWC3 ATRN AGPS HLTF CD109 RRAGC SMU1 JADE3 ELAVL2 METTL5 MPC2 TUSC3 SCFD1 TRAPPC9 EXOG NDUFS3 SLF1 NPAT RPAP1 USO1 YAP1 PRKX PRPS2 TGFBR1 MBOAT1 NUP85 JAK2 PSAP MIGA1 MAP2K4 CDK13 U2SURP PTCD3 TLK2 WEE2 ABCC2 MLLT1 DBT PRKDC PTPN13 RTCB SHLD2 SNX30 RETSAT ST13 CSDE1 IL6ST TMPRSS15 UBE2W SORT1 SLC9B1 ANKIB1 FADS2 KIT KIF1B KPNA1 NUP98 TSPAN3 GAS2L3 TRAP1 NPR2 NNT EDEM3 HDAC2 RDH11 ZFYVE26 UBQLN1 ATF7IP2 SLC25A17 MAN1A2 ATRNL1 GTF2E2 ACACB SKA1 DDX60 C2orf42 CCNI MBNL1 CBL UNC80 NDFIP2 MCCC1 PINK1 NIPSNAP1 CHCHD3 PTK2 BLTP3B DEPDC5 HECTD1 BRAF PKN2 WRN ZSWIM6 BTBD7 RIGI PLCH1 TPK1 PLS3 DNAJC2 SCAMP1 POC5 MTREX WNK3 ENO1 SATB1 ZC3HAV1 LTN1 LYST APLP2 EFNB2 MTMR14 NAA16 EXOC7 HSP90B1 MGAT5 SETD2 PKM PTPN21 AMBRA1

Column: aging-11-102315-s007.xlsx-host_genes_in_oocyte-Unnamed_21
Caption: specifically, 45.36% of host genes (1,510/3,329) in cumulus cells and 19.12% (91/476) in oocytes (**Supplementary Table 4**)
Genes (72): THSD7A TDRD9 FANCD2 GPLD1 MAP3K12 SVOPL VPS13A PPP2R2B PEX1 SLC39A12 TC2N BLTP1 ZMYM4 DCT SCML2 UNC13C SOAT1 CHL1 ESR1 ALPK2 SLC26A5 WEE2 PCDH15 RYR2 SCIN RNF144B TENM2 ABCB4 SENP7 STK31 ZP4 MAP3K15 CPEB3 EML6 NLRP8 PCYT1B ATP6V0A4 IPO8 NAALAD2 ATRNL1 SLC8B1 BRINP3 MGAM2 LDHC CTTNBP2 DPYS EGFL6 EFCAB5 GPALPP1 TMPRSS15 PIWIL3 PIK3C2G UNC80 TMEM232 FKBP6 KPNA7 ELAPOR2 SYCP2 DTL SORCS1 PRPF40A TRPM3 RGS22 DMD SPAG17 AFG2A ABCC2 CORIN CADPS2 WASF1 CCDC73 PAPPA2

Column: aging-11-102315-s004.xlsx-host_genes_in_cumulus_cell-Unnamed_9
Caption: of MCC and GCC, the 928 host genes produce 1,902 differentially expressed circRNAs (DECs) (**Supplementary Table 5**)
Genes (851): MED27 STX17 DIP2B BIRC6 PTCD3 PLA2G7 SNX12 BCAS3 RLF ME1 IPO7 ABCA7 B3GLCT ATRN TIMM44 PRICKLE2 PRKCE SDCBP ATAD1 ETV6 DYNC1I2 TIAM1 BMP1 TRPC4 KDM6A CREBBP AHCTF1 INPP5B AP1S2 CARMIL1 SIK3 DCUN1D4 NDFIP2 CDR2L COG6 TTC17 ICA1L SLC25A36 PRPF40A TLK2 USP9X PABPC1 GOLGA4 CDC14A TRIM37 GAN JADE3 HEATR5B PPP6R3 DHX15 PKD2 ZNF713 MAGT1 POLR1A ADAM10 MKI67 HEXA EIF2B3 DMXL1 INPPL1 KANSL1L MAPK1 VCAN NNT JMJD1C FBXL20 MTIF2 SS18 USP25 PARD3 POC1A ZFYVE26 MAGI1 ZNF451 PAFAH1B1 RARRES1 CCNI FBXO7 RC3H1 FAF1 ZNF827 PDIA5 MBD2 PGR H3-3A MKLN1 SNTB2 RPRD1B CNN2 ALDH7A1 IGF1R VPS26A PSPC1 SOAT1 ANKRD44 SCPEP1 NPHS2 INTS2 OCRL OSBPL1A HEATR5A ZNF18 RUFY1 TAF1A SLC25A17 OPA1 FZD3 DENND11 SPAG5 MPZL1 INSIG1 MAP3K3 TP53BP2 P2RX6 COL14A1 PRDM5 PREPL RAPGEF2 LIN54 ANK2 SH3PXD2B AMBRA1 PCDH15 MAP3K15 SLC38A1 OBI1 UVRAG PPAT UBE2K ZMYND8 PTPN9 ARHGEF2 PSMC6 TRMT11 EIF2S1 PIGU ANKRD13C TALDO1 ANK3 MPC2 PTPRK PTBP1 CPEB4 SMAD2 PBX3 MBNL1 TBC1D22A RICTOR MYH10 DOCK11 FAM131C DST HIRA PAM GRB10 EP400 TARBP1 PRKDC MTREX ITGA2 SENP2 SAP130 MRS2 YEATS2 BCL2L13 ZNF207 SAMD8 MARCHF7 RABEP2 RDH11 SNX9 APLP2 PIGN CHCHD3 CTPS2 IL1R1 CC2D2A CREM ADGRL2 HHAT FADS1 ERCC6 KIAA0753 ERI3 GPC4 ATG16L1 INPP4B ARL6 RPL18A PDE8A KLHL3 GPT2 ACAT1 BTBD7 CHD1L TNS3 GNL3L TLE4 RAB3GAP1 FYCO1 HTT KANSL1 MYO1F NUAK1 XRCC5 MTFR1 BAZ1A ADCY3 GABRA4 THBS1 EEIG2 ITGA5 WSB2 CNOT1 MTM1 SUGT1 CRISPLD2 GRB14 MINPP1 PCYT1A ZNHIT6 CEP63 C1orf21 SLC25A24 TRAM1 UBE3B TNPO3 SFSWAP ATP10D APBB2 MAP3K8 RPRD1A WLS CORIN AKT3 SH3PXD2A KIF15 PRCP NDUFV2 DCAF1 NADK2 ZDHHC7 NUP188 UBA1 MLLT1 PARP1 KIAA1191 PAN3 URB2 CDC42BPA AFDN DNAAF9 SUCLG2 AAK1 SNX27 SLC45A4 GLS RPS6KA3 HBS1L MINDY3 FSD1L YAP1 PRPSAP1 SLC41A2 NEK1 LRIG1 PSEN1 MTBP GREB1L GPHN RPF2 LSG1 BTRC SETD2 MEMO1 FHOD3 TMEM87A NSD3 ENAH FAM199X PHKB MTMR2 ACSS3 FGF12 C2CD3 CERT1 CASD1 NCOA6 WNK1 ITCH RHOC ABCC1 GALNT2 ATP1A1 TRUB1 KRIT1 MACF1 ZNF395 PTDSS1 TFRC PEX14 CCDC88C ITGB8 HDAC2 DOCK9 HERC1 ESR1 TCERG1 ANAPC7 KDM5C ZC3H12C GDAP2 GET1 GNAI1 SGK1 MAOB ELAPOR2 PDK3 CFLAR UTP20 RNF111 MPHOSPH9 GTF2F1 MSH3 NFYC LARP4B INTS11 BRD2 VASH2 YIPF1 ARMC1 NPEPPS IL4R BLTP1 LIX1 CPEB3 FAT1 SRD5A3 ABCD3 SSH1 PHC3 ENTPD5 STT3B SDK2 WWC3 DNAJA3 ARID2 LRP8 ARAP2 SCARB1 BRAF FOXO3 NXN PALM2AKAP2 PTPN13 PLXNC1 HERC3 VPS13A NCALD XRN1 KIF1C CCDC6 SLC29A1 TRPM7 TRAK1 RAB3GAP2 ZC3H14 GDI2 NPHP1 SPPL3 NR1H3 SH3GLB1 ARFGEF2 HACL2 ANXA2 WWP1 USP24 HEATR1 USP6NL BAZ1B ABCC2 CAPN7 PLS3 PLPPR2 MTMR14 VSTM4 TBC1D8 KDM1A INPP5F RFC2 WDR41 MAP3K2 ITM2B MAPK8 TRRAP UBE2H CDKAL1 SEPTIN7 ANKS1A LRCH4 MDM2 ARFIP1 MICU1 WEE1 CHST15 SEC63 DNAH10 WAC TRPC4AP AGL CD109 KCNN2 SRBD1 PPP2R5A ERC1 MYH9 TNKS2 CD44 KDM5B NAA25 CTSH CYFIP2 AQR SLC9A6 CSNK2A2 ACACA FAF2 MIB1 BNIP3 EML4 JAK2 KIF1B SMAD5 AGFG1 SRPK1 DENND4C NUP85 NOL10 FBXO21 OLFML3 RRAGD ERP44 ADK CUL2 TPK1 PANK2 POC5 C2orf42 ARHGEF12 FCHSD2 HSP90B1 DDX21 ARHGAP6 COQ6 NUP214 TMEM65 SCARA3 IQCB1 SMG5 TRIT1 TBC1D14 RGL1 TGFBR1 TM9SF3 IGFBP4 MLXIP ETFA HSF2BP NR4A3 CEP126 PCF11 MED14 CCBE1 MBOAT1 LAMP2 CCSER2 MYO5A PPAN PRKD2 YBX3 RBM6 PAPSS2 SENP7 CROT HOMER2 TADA2A P4HA2 ZFYVE9 EXOC2 PAAF1 SPACA6 MGAT4A PCMTD1 DDI2 PPP2R5C PTPN4 SLC41A1 CUL1 SLC66A1 ANKRD17 TXN2 CDK13 FBXW8 GDPD5 LRCH3 WDFY3 AOX1 STARD7 CAMK2D NTM YWHAQ PACC1 ANKDD1B ACVR1 SLC9B1 SMAD4 EFNB2 ZDHHC3 ABTB2 G2E3 TUSC3 CACNB1 MMP16 RASA3 SLC6A4 TRAPPC9 ZFP30 KPNA1 KIF5B NUMA1 INO80 LTBP1 CPEB1 POLN MLLT3 NECTIN3 ANKRD28 PDCD4 ARFGAP3 LDLRAD3 EIPR1 MAP2K4 PI4KA BMPR1B PTPN21 ZFYVE27 KIZ UEVLD NIN NPC1 KTN1 WHAMM NRP1 ATRX DNAJC13 ALDH18A1 PDS5A FGD6 ZNF292 PTK2 DGKH MCMBP TMTC4 PLD1 GBF1 CCDC138 PSME4 NR2C1 TTLL7 YME1L1 KCTD9 EP300 ATP6AP2 IL6ST DENND2A SHLD2 IBTK RBM39 CDC42BPB SYNE2 MASTL LRP2BP SPATA6 ADD2 SLC23A1 TMOD1 MAP3K20 TTC39C STRBP HMOX2 LRRC1 LARP4 RPS6KC1 NAA16 DOCK5 SLC4A7 SLC25A13 BRINP3 FUT8 RPL17 MTO1 MARVELD2 GABARAPL1 ZSWIM6 JAK3 RBPMS SRPK2 EPB41L1 TET3 PRKD3 PAPPA CSNK1A1L EPS15 STIM1 CPEB2 WDR33 SUN2 MYO7A ANKRD39 CASK DCAF17 MMAA CAPZB CEPT1 HTR4 SERGEF WDR26 GPI PCOLCE2 ZDHHC20 SNX14 N4BP2 PARG AP1G1 SMARCAD1 ACTG1 RETREG1 ZFP2 AEBP2 TBC1D8B ENO1 MRPS27 RPS6KA6 FAM13C ELL2 ATF7IP2 ACACB IGDCC4 MYCBP2 PPHLN1 USO1 DCAF13 APLF SNX31 WDR7 ACTR3 ORC5 ZBTB44 NUP98 MYO1E NF1 ITGAV TRPC1 UGDH OAF NOB1 OGDH TBC1D32 TMOD3 GTF2I GGH RNF157 XPR1 SWT1 DENND6A NFATC2IP BDP1 UBA3 AFG2A MARCHF6 MDFIC ANKFY1 PCNX1 TMX4 PPP4R3B PPARG ZRANB1 PDZD2 SAAL1 SCAP RB1 DAAM1 PTAR1 ADD1 SPRED1 SPPL2A PITPNM3 VIRMA AHI1 PRKX TMA16 MOB1B FBN2 VIM NEK9 RYR2 RNF13 SPTAN1 IFT52 CADPS2 RCBTB1 USP36 NCOA3 DLG1 BLTP3B PUM2 LONRF3 PHF11 LRP12 MON2 MDM4 DHRS1 CLCN5 QRICH1 HACD4 ADAMTS7 RNF4 AR SBNO1 KIF11 PRKCA CORO2B HUWE1 UTP6 ALG6 RNF14 RIC1 ARHGAP12 SLC39A14 SLC10A7 SOS2 MBTPS2 ST7L TUT7 TXLNA PTGES3 PITPNB NARF MAP1B CTSS ABHD6 FANK1 SLC2A13 RBL1 KCTD10 LCORL CEP131 GGCX TOP2A ACADM CABLES1 PARP11 SIPA1L2 WDR35 KCMF1 GSK3B MARCHF3 CDK14 PKN2 PRKG1 BAG1 ACO1 EFTUD2 MOSPD2 FBXW4 ANKIB1 OSBPL10 CHD2 SNX30 RIF1 XRN2 DHX40 CHD7 SMS HADHA AP1AR GALK2 SIMC1 MVP KDM3A OSGIN2 SLCO3A1 MGAT5 HSPA5 RAB14 SNX24 GANC ZNF512 NARS2 EXOC1 UBE2W STK3 CACNA2D1 SERPINE2 PSMD14 DPY19L1 RPS10 TTL NDUFS2 ME2 LRPPRC TANC2 PTBP3 CRIM1 NAA15 MAP4K4 TASOR2 DSP MRTFA MMD GALNT11 SNX5 AGO4 MBNL3 INTS6L ANTXR2 SMAP1 MKNK1 ARHGAP26 KIF22 MBTD1 FAM53B EXOC5 VMP1 COMMD10 MELK MTMR1 RASAL2 OSBPL9 LAPTM4B NCOA1 ANKHD1 FAR1 LTN1 USP12 DPP8 REV1 RAI14 STOML3 KIT SLC38A10

Column: aging-11-102315-s004.xlsx-host_genes_in_oocyte-Unnamed_9
Caption: of MCC and GCC, the 928 host genes produce 1,902 differentially expressed circRNAs (DECs) (**Supplementary Table 5**)
Genes (111): PRKCH EGFLAM ABCC2 USP24 ART3 SOAT1 AFG2A DCT SLC9B1 EFCAB5 ATP6V0A4 CADPS2 SLC17A1 PDE6C LAMB1 TECTA MMP25 WASF1 SVOPL DPYS GABBR1 ITGA6 UNC13C MYH15 TDRD10 LDHC ZP4 MYO5A RYR2 SLC8B1 MGAM2 CHL1 ESRP1 BIRC6 CALCR SLC35F4 NAALAD2 FRMD4B NEURL1 CORIN KCNN3 OFD1 KPNA7 SHD MELK UNC80 GTF2F1 DOP1A MPP7 PCYT1B CSNK2A2 MSH3 CNOT3 CAPS2 IFT52 CEP192 AKT3 SLC25A24 VPS26A TDRD9 IPO8 TMPRSS15 GPLD1 TRPM3 WEE2 FKBP6 SHPRH REDIC1 TAF1A TCP11 DMXL1 KCMF1 ATRNL1 FANCD2 KHDC4 CDCA2 MTIF2 ADAMTS7 SENP7 ITPR3 SLC41A2 ATP1A3 DOP1B TENM2 NSUN7 RYR1 PAPPA2 ALPK2 NAA25 MBOAT1 ATG2B SORCS1 THSD7A SYCP2 CEP131 TRPC4 HBS1L GPALPP1 ABCB4 ELAPOR2 PCOLCE2 PAPOLG ZFHX3 SLC25A13 GTF2B PIWIL2 INSC PCDH15 MAP3K15 SUPV3L1 ASTL
